Paper: PMC7773618
Source: Rummagene, which extracts columns of genes from supplementary tables. Genes are given as human symbols even where the study used another organism, and not in the table's order.

Column: 10439_2020_Article_2512.nxml--Kinematics_parameter
Genes (6): C5, C2, C6, C3, C4A, C7
